Paper: PMC5797099
Source: Rummagene, which extracts columns of genes from supplementary tables. Genes are given as human symbols even where the study used another organism, and not in the table's order.

Column: 41598_2018_Article_20733.nxml--Gene
Caption: Amplification of 50 ng cDNA was conducted in an ABI7900HT machine (Applied Biosystems) in **1**  Primers used in qPCR and RT-PCRHprtAdora2ACcl2TNFIL-8C3CFBCD93C5AR1CFHCFICD46CD55C1sCASP-1IL-18IL-1βNLRP3
Genes (11): C3, C5AR1, CD46, CD55, CD93, CFB, CFH, CFI, IL18, NLRP3, TNF
